Gene lists read by software from the paper's tables and supplementary files (Rummagene). Names were converted to human gene symbols, whatever the organism studied; row order is not kept.

Genes (5): C2, C3, C4A, FUT1, OCA2
Column: msystems.00043-25.nxml-TABLE_1-Observed

Paper: PMC11915818
